Paper: PMC11511846 (part 1 of 4)
Gene lists read by software from the paper's tables and supplementary files (Rummagene). Names were converted to human gene symbols, whatever the organism studied; row order is not kept.

Column: 42003_2024_7078_MOESM3_ESM.xlsx-ST4-1-Primers_used_in_CBE_experiments_with_endogenous_sites
Genes (20): ATP6V1A, CLCN4, COL6A3, CTCF, CTNNA2, DMD, FARSB, GNS, LAMA2, LRP4, MLPH, NDUFV1, OAT, PIGN, PRKAR1A, RSRC1, SOX5, SPINK5, TSC2, TSPAN1

Column: 42003_2024_7078_MOESM3_ESM.xlsx-ST5-1-Primers_used_in_ABE_experiments_with_endogenous_sites
Genes (18): ABCC8, APC, BTD, COL2A1, FBN1, GNAS, HAAO, ITGB4, KCNJ11, LMNA, NEFL, NTRK1, PAH, PNPLA2, SLC17A5, SYNGAP1, TP53, WDR62

Column: 42003_2024_7078_MOESM3_ESM.xlsx-ST14-Unnamed_6
Genes (2419): AAAS, AAGAB, AARS1, AARS2, ABAT, ABCA1, ABCA12, ABCA13, ABCA3, ABCA4, ABCB11, ABCB4, ABCB6, ABCB7, ABCC1, ABCC2, ABCC6, ABCC8, ABCC9, ABCD1, ABCG5, ABCG8, ABHD12, ABHD5, ABL1, ACAD8, ACAD9, ACADM, ACADS, ACADSB, ACADVL, ACAN, ACAT1, ACER3, ACKR1, ACO2, ACOX1, ACP5, ACSF3, ACSL4, ACSS2, ACTA1, ACTA2, ACTB, ACTC1, ACTG1, ACTG2, ACTL6B, ACTN1, ACTN2, ACTN4, ACVR1, ACVRL1, ADA, ADA2, ADAM17, ADAM9, ADAMTS13, ADAMTS18, ADAMTS2, ADAMTS3, ADAMTSL2, ADAR, ADARB1, ADCY5, ADCY6, ADD1, ADGRB3, ADGRG1, ADGRV1, ADPRS, ADSL, ADSS1, AEBP1, AFF4, AFG2A, AFG2B, AFG3L2, AFP, AGA, AGBL5, AGK, AGL, AGO1, AGO2, AGPAT2, AGPS, AGRN, AGTPBP1, AGXT, AHCY, AHI1, AICDA, AIFM1, AIP, AIPL1, AIRE, AK1, AK2, AK7, AKR1C2, AKT1, AKT2, AKT3, ALAS2, ALB, ALDH18A1, ALDH1B1, ALDH3A2, ALDH5A1, ALDH6A1, ALDH7A1, ALDOA, ALDOB, ALG1, ALG11, ALG12, ALG13, ALG3, ALG6, ALG8, ALG9, ALK, ALMS1, ALOX12B, ALOXE3, ALPL, ALS2, ALX3, AMACR, AMD1, AMELX, AMN, AMPD2, AMT, ANG, ANGPT2, ANK1, ANK2, ANKH, ANKRD11, ANKRD26, ANO10, ANO3, ANO5, ANOS1, ANTXR1, ANTXR2, ANXA11, AP1B1, AP1S1, AP1S2, AP4B1, APC, APC2, APOA1, APOB, APOC2, APOC3, APOE, APOO, APP, APRT, APTX, AQP2, AQP5, AR, ARCN1, ARF1, ARFGEF1, ARG1, ARHGAP26, ARHGEF18, ARID1A, ARID1B, ARL13B, ARMC5, ARR3, ARSA, ARSB, ARSL, ARX, ASAH1, ASCC1, ASH2L, ASL, ASNS, ASPA, ASPM, ASPRV1, ASS1, ATF6, ATIC, ATL1, ATM, ATN1, ATP1A1, ATP1A2, ATP1A3, ATP2A2, ATP2C1, ATP5F1A, ATP5F1E, ATP5PO, ATP6AP1, ATP6AP2, ATP6V0A2, ATP6V1A, ATP6V1B1, ATP6V1E1, ATP7A, ATP7B, ATP8A2, ATP8B1, ATPAF2, ATR, ATRX, AUH, AURKC, AUTS2, AVP, AVPR2, AXIN2, B2M, B3GALNT2, B3GALT6, B4GALNT1, B4GALT7, B9D1, B9D2, BAAT, BACH2, BAG3, BAP1, BARD1, BBS1, BBS10, BBS12, BBS2, BBS4, BBS5, BBS7, BBS9, BCAP31, BCHE, BCKDHA, BCKDHB, BCL11A, BCORL1, BCS1L, BEST1, BFSP1, BGN, BHLHA9, BICD2, BIN1, BLK, BLM, BLTP1, BMP1, BMP15, BMP4, BMPR1A, BMPR2, BNC2, BRAF, BRAT1, BRCA1, BRCA2, BRIP1, BRPF1, BRWD3, BSCL2, BTD, BTG4, BTK, BUB1B, C12orf57, C1GALT1C1, C1QBP, C1R, C1S, C2CD3, C3, C5, CA2, CA5A, CABP4, CACNA1A, CACNA1C, CACNA1E, CACNA1F, CACNA1G, CACNA1H, CACNA1S, CACNA2D2, CACNG7, CALM1, CALM2, CALM3, CAMK2A, CAMK2B, CAMTA1, CANT1, CAPN3, CAPN5, CAPZA2, CARD11, CARD14, CASK, CASQ1, CASQ2, CASR, CAV3, CBL, CBS, CC2D2A, CCBE1, CCDC134, CCDC174, CCDC22, CCDC39, CCDC40, CCL2, CCM2, CCN6, CCND2, CCNF, CCNO, CCPG1, CD207, CD247, CD36, CD3E, CD3G, CD40, CD40LG, CDAN1, CDC42, CDC42BPB, CDC45, CDC73, CDH1, CDH2, CDH23, CDHR1, CDIN1, CDK13, CDK19, CDK5RAP2, CDK8, CDKL5, CDKN1C, CDKN2A, CDON, CDX2, CEACAM16, CEBPE, CELSR2, CENPE, CEP104, CEP120, CEP135, CEP164, CEP290, CEP41, CEP55, CEP57, CEP78, CEP83, CEP85L, CEP97, CERKL, CERS3, CERT1, CFAP300, CFAP410, CFAP418, CFAP43, CFAP47, CFAP53, CFH, CFI, CFTR, CHAT, CHD2, CHD3, CHD4, CHD7, CHD8, CHEK2, CHKB, CHM, CHN1, CHRNA1, CHRNA3, CHRNA4, CHRNB1, CHRNB2, CHRND, CHRNE, CHST14, CHST3, CHST6, CIB2, CIC, CIITA, CIT, CKAP2L, CLASP1, CLCF1, CLCN1, CLCN3, CLCN4, CLCN5, CLCN6, CLCN7, CLCNKB, CLDN10, CLDN16, CLDN19, CLGN, CLN3, CLN5, CLN6, CLN8, CLPB, CLPP, CLRN1, CLTC, CNGA1, CNGA3, CNGB1, CNGB3, CNNM2, CNNM4, CNOT1, CNOT9, CNP, CNTN2, CNTNAP1, COA3, COA6, COA7, COCH, COG5, COG6, COG7, COL10A1, COL11A1, COL12A1, COL13A1, COL17A1, COL18A1, COL1A1, COL1A2, COL27A1, COL2A1, COL3A1, COL4A1, COL4A3, COL4A4, COL4A5, COL5A1, COL5A2, COL6A1, COL6A2, COL6A3, COL6A6, COL7A1, COL9A2, COLEC11, COLGALT1, COLQ, COMP, COPA, COQ2, COQ4, COQ8A, COQ8B, CORIN, COX10, COX15, COX6A2, COX7B, CP, CPA6, CPAMD8, CPLANE1, CPOX, CPS1, CPSF1, CPT1A, CPT2, CRADD, CRAT, CRB1, CREBBP, CRPPA, CRX, CRYAB, CRYBA4, CRYBB3, CRYGD, CSF1R, CSF3R, CSGALNACT1, CSNK1D, CSNK2A1, CSNK2B, CSPP1, CSTB, CTC1, CTCF, CTLA4, CTNNA1, CTNNB1, CTNND1, CTNND2, CTNS, CTRC, CTSA, CTSC, CTSD, CTSF, CTSK, CTU2, CUBN, CUL2, CUL3, CUL4B, CUL7, CWF19L1, CYB5A, CYB5R3, CYBA, CYBB, CYCS, CYFIP2, CYGB, CYLD, CYP11A1, CYP11B1, CYP11B2, CYP17A1, CYP19A1, CYP1B1, CYP21A2, CYP24A1, CYP26B1, CYP27A1, CYP2R1, CYP2U1, CYP3A4, CYP4F22, CYP4V2, CYP7B1, D2HGDH, DARS1, DARS2, DBH, DBT, DCC, DCDC2, DCLRE1C, DCPS, DCTN1, DCX, DDB2, DDC, DDR2, DDX11, DDX3X, DDX54, DDX6, DEAF1, DEGS1, DEPDC5, DES, DGAT1, DGKE, DGUOK, DHCR7, DHDDS, DHFR, DHH, DHTKD1, DHX30, DHX37, DICER1, DKC1, DLC1, DLD, DLG4, DLL4, DMD, DMGDH, DMP1, DNA2, DNAAF3, DNAAF5, DNAH11, DNAH2, DNAH5, DNAH7, DNAH8, DNAH9, DNAI1, DNAJB11, DNAJB2, DNAJB6, DNAJC12, DNAJC30, DNAJC6, DNAL1, DNAL4, DNASE1L1, DNM1, DNM1L, DNM2, DNMT1, DNMT3A, DNMT3B, DOCK3, DOCK6, DOCK7, DOCK8, DOLK, DONSON, DPAGT1, DPF2, DPH1, DPM1, DPM2, DPM3, DPPA2, DPYD, DPYS, DRAM2, DSC2, DSE, DSG2, DSP, DTNA, DUOX2, DUSP6, DVL3, DYM, DYNC1H1, DYNC1I2, DYNC2H1, DYNC2I2, DYNC2LI1, DYRK1A, DYSF, EARS2, EBF3, EBP, ECEL1, ECHDC1, ECHS1, EDA, EDAR, EDARADD, EDC3, EDN1, EDN3, EDNRB, EED, EEF1A2, EFEMP1, EFEMP2, EFL1, EFNB1, EFTUD2, EGFR, EGLN1, EGR2, EHMT1, EIF2B1, EIF2B2, EIF2B3, EIF2B4, EIF2B5, EIF2S3, EIF4A3, ELANE, ELMOD3, ELN, ELOVL4, ELP1, ELP2, EMC1, EMD, EMG1, EML1, ENG, ENTPD5, EOGT, EP300, EPAS1, EPB41, EPCAM, EPG5, EPHB4, EPM2A, EPRS1, EPS8, ERBB2, ERBB3, ERCC1, ERCC2, ERCC3, ERCC4, ERCC5, ERCC6, ERCC8, ERF, ERLEC1, ERLIN1, ERLIN2, ESCO2, ESR1, ESR2, ETFDH, ETHE1, ETV6, EVC, EVC2, EXOC4, EXOC6B, EXOC7, EXOSC3, EXT1, EXT2, EXTL3, EYA1, EYS, EZH2, F10, F11, F13A1, F2, F5, F7, F8, F9, FA2H, FAH, FAM111A, FAM111B, FAM161A, FAM186B, FAM20A, FAM20C, FANCA, FANCC, FANCD2, FANCE, FANCG, FANCI, FANCL, FANCM, FAR1, FARS2, FARSA, FARSB, FAS, FASTKD2, FAT1, FBLN5, FBN1, FBN2, FBP1, FBXL3, FBXL4, FBXO11, FBXO38, FDXR, FECH, FERMT1, FERMT3, FERRY3, FGA, FGB, FGD1, FGF10, FGF14, FGF17, FGF23, FGF3, FGF5, FGF8, FGF9, FGFR1, FGFR2, FGFR3, FGFR4, FGG, FH, FHL1, FIG4, FIGLA, FITM2, FKBP10, FKRP, FKTN, FLCN, FLNA, FLNB, FLNC, FLRT3, FLT3, FLT4, FLVCR1, FLVCR2, FMNL2, FMO3, FMR1, FN1, FOLR1, FOXC1, FOXE3, FOXF1, FOXG1, FOXH1, FOXL2, FOXP1, FOXP2, FOXP3, FOXRED1, FREM2, FRMD7, FRMPD4, FRRS1L, FSHB, FSHR, FTL, FTSJ1, FUS, FXN, FYCO1, FZD4, FZD6, G6PC1, G6PC3, G6PD, GAA, GABRA1, GABRA2, GABRA3, GABRB1, GABRB2, GABRB3, GABRG2, GALC, GALE, GALK1, GALNS, GALNT2, GALT, GAMT, GAN, GANAB, GARNL3, GARS1, GATA1, GATA2, GATA3, GATA4, GATA5, GATA6, GATAD1, GATAD2B, GATM, GBA1, GBE1, GCDH, GCH1, GCK, GCNT2, GCSH, GDAP1, GDF2, GDF3, GDF5, GDI1, GEMIN4, GET4, GFAP, GFI1, GFI1B, GFM1, GFM2, GFPT1, GGCX, GH1, GHR, GHRHR, GIGYF2, GIPC3, GJA1, GJA8, GJB1, GJB2, GJB3, GJB4, GJC2, GK, GLA, GLB1, GLDC, GLDN, GLE1, GLIS2, GLMN, GLRA1, GLRB, GLRX5, GLUD1, GM2A, GMNN, GMPPB, GNAO1, GNAQ, GNAS, GNAT1, GNAT2, GNB1, GNB4, GNB5, GNE, GNMT, GNPTAB, GNPTG, GNRHR, GNS, GOSR2, GP1BA, GP1BB, GP9, GPAA1, GPD2, GPHN, GPI, GPR143, GPR68, GPT2, GREB1L, GRHL2, GRHPR, GRIA2, GRIA3, GRIA4, GRIN1, GRIN2A, GRIN2B, GRK1, GRM1, GRM6, GRM7, GRN, GRXCR1, GSDME, GSS, GSX2, GTF2H5, GTPBP3, GUCA1A, GUCY2C, GUCY2D, GUSB, GYS1, GYS2, H3-3A, H3C11, HADHA, HADHB, HARS2, HAVCR2, HAX1, HBA1, HBA2, HBB, HBD, HBG2, HCFC1, HCN1, HDAC3, HDAC8, HEATR5B, HECW2, HEPACAM, HEPHL1, HERC2, HES7, HESX1, HEXA, HEXB, HFE, HGD, HGSNAT, HHAT, HIBCH, HINT1, HJV, HK1, HLCS, HMBS, HMGCL, HMGCS2, HNF1A, HNF1B, HNF4A, HNMT, HNRNPA1, HNRNPK, HNRNPU, HOGA1, HOXC13, HOXD13, HPD, HPDL, HPGD, HPRT1, HPS1, HPS3, HPS5, HPS6, HRAS, HS2ST1, HSD11B2, HSD17B10, HSD17B3, HSD17B4, HSF4, HSPA9, HSPB1, HSPB8, HSPD1, HSPG2, HUWE1, HYCC1, HYOU1, IARS1, IARS2, IBA57, ICOS, IDH2, IDH3A, IDH3B, IDS, IDUA, IER3IP1, IFIH1, IFNGR1, IFNGR2, IFT122, IFT140, IFT172, IFT27, IFT43, IFT52, IFT54, IFT56, IFT57, IFT81, IGF1R, IGF2, IGFALS, IGHMBP2, IGSF1, IHH, IKBKG, IKZF1, IKZF5, IL10RA, IL12RB1, IL2RA, IL2RB, IL2RG, IL36RN, IL4R, IL6ST, IL7R, IMPDH1, IMPG1, INF2, ING1, INO80, INPP5E, INPP5K, INS, INSR, INTS1, INTS8, INVS, IQSEC2, IRF1, IRF2BPL, IRF6, IRF8, ISCA2, ITGA2B, ITGA4, ITGA7, ITGA8, ITGB2, ITGB3, ITGB4, ITPA, ITPR1, IVD, IYD, JAG1, JAGN1, JAK2, JAK3, JAM2, JAM3, KANK2, KANSL1, KAT6A, KAT6B, KAT8, KATNB1, KATNIP, KCNA1, KCNA2, KCNA5, KCNB1, KCNC1, KCNC3, KCND3, KCNE1, KCNE2, KCNF1, KCNH1, KCNH2, KCNJ10, KCNJ11, KCNJ18, KCNJ2, KCNJ5, KCNK3, KCNMA1, KCNN2, KCNN3, KCNQ1, KCNQ2, KCNQ3, KCNQ4, KCNT1, KCNV2, KCTD7, KDM1A, KDM3B, KDM4B, KDM5C, KDM6A, KERA, KHDC3L, KIAA0586, KIF11, KIF1A, KIF21A, KIF3B, KIF5A, KIF5B, KIF7, KISS1R, KIT, KITLG, KIZ, KL, KLF6, KLHL24, KLHL3, KLHL7, KMT2A, KMT2B, KMT2C, KMT2D, KMT5B, KNL1, KRAS, KREMEN1, KRIT1, KRT1, KRT10, KRT12, KRT13, KRT14, KRT16, KRT17, KRT2, KRT5, KRT6A, KRT86, KRT9, KYNU, L1CAM, L2HGDH, LACC1, LAGE3, LAMA1, LAMA2, LAMA3, LAMB2, LAMB3, LAMC2, LAMP2, LARGE1, LARS1, LBR, LCA5, LCAT, LCK, LDLR, LGI1, LHB, LHCGR, LHFPL5, LHX3, LIG4, LIMS2, LINGO1, LIPA, LIPH, LIPT1, LIPT2, LMAN1, LMBR1, LMNA, LMNB1, LMX1B, LONP1, LOXHD1, LPIN1, LPL, LRAT, LRBA, LRP1, LRP2, LRP5, LRP6, LRPPRC, LRRC56, LRRK2, LRSAM1, LRTOMT, LSS, LTBP2, LYST, LYZ, LZTFL1, LZTR1, LZTS1, MAFB, MAGED2, MAN1B1, MAN2B1, MANBA, MAOA, MAP2K1, MAP2K2, MAP3K1, MAP3K7, MAPK1, MAPK8IP3, MAPRE2, MAPT, MARS1, MARVELD2, MASP1, MATR3, MAX, MBD5, MBTPS1, MBTPS2, MC2R, MC4R, MCCC1, MCCC2, MCFD2, MCM3AP, MCM4, MCM9, MCOLN1, MCPH1, MDM2, MEA1, MECOM, MECP2, MED12, MED13L, MED17, MED23, MED25, MEF2C, MEFV, MEGF10, MEGF8, MEIS2, MEN1, MERTK, MESP2, MET, MFN2, MFRP, MFSD8, MGAT2, MGME1, MGP, MICOS13, MID1, MINPP1, MIP, MITF, MKKS, MKS1, MLC1, MLH1, MLH3, MLYCD, MMAA, MMAB, MMACHC, MMADHC, MME, MMP13, MMP20, MMUT, MNX1, MOGS, MORC2, MPC1, MPDU1, MPI, MPL, MPO, MPP4, MPV17, MPZ, MRAP, MRAS, MRE11, MRPS7, MSH2, MSH3, MSH6, MSL3, MSMO1, MTFMT, MTHFD1, MTHFR, MTHFS, MTM1, MTMR2, MTO1, MTOR, MTPAP, MTR, MTRFR, MTRR, MTTP, MUSK, MUTYH, MVD, MVK, MXI1, MYBPC1, MYBPC3, MYD88, MYH11, MYH2, MYH3, MYH6, MYH7, MYH7B, MYH9, MYL1, MYL2, MYL3, MYLK, MYLK2, MYMK, MYO15A, MYO1E, MYO3A, MYO5B, MYO6, MYO7A, MYO9A, MYOC, MYOCD, MYORG, MYOZ2, MYPN, MYRF, MYSM1, MYT1L, NAA10, NAA15, NADK2, NADSYN1, NAGLU, NAGS, NALCN, NANS, NARS2, NBAS, NBEAL2, NBN, NCAPD2, NCAPD3, NCAPG2, NCKAP1L, NCR1, NDP, NDRG1, NDST1, NDUFA1, NDUFA10, NDUFA11, NDUFA13, NDUFAF1, NDUFAF3, NDUFAF5, NDUFAF6, NDUFAF8, NDUFB10, NDUFB3, NDUFB8, NDUFB9, NDUFS1, NDUFS2, NDUFS4, NDUFS7, NDUFS8, NDUFV1, NDUFV2, NEB, NEDD4L, NEFL, NEK1, NEK8, NEK9, NEU1, NEUROD2, NF1, NF2, NFIA, NFIB, NFIX, NFKB1, NFKB2, NFKBIA, NGLY1, NHEJ1, NHP2, NIPA1, NIPA2, NIPAL4, NIPBL, NKAP, NKX2-1, NKX2-5, NKX2-6, NLRC4, NLRP1, NLRP3, NMNAT1, NNT, NOD2, NOG, NOTCH1, NOTCH3, NPC1, NPC2, NPHP3, NPHP4, NPHS1, NPHS2, NPR2, NPRL3, NR0B1, NR1H4, NR2F1, NR2F2, NR3C1, NR3C2, NRAS, NRL, NRROS, NRXN1, NRXN3, NSD1, NSDHL, NT5C3A, NTF4, NTHL1, NTN1, NTRK1, NTRK2, NUBPL, NUP107, NUP133, NUP205, NUP93, NUP98, NYX, OAT, OCA2, OCLN, OCRL, ODAD1, ODAD2, OFD1, OGT, OPA1, OPA3, OPHN1, OPN1LW, OPN1MW, OPN1SW, OPTN, ORAI1, ORC1, ORC4, ORC6, OSGEP, OTC, OTOA, OTOF, OTOG, OTOGL, OTUD5, OTUD6B, OTULIN, OTX2, OVOL2, OXCT1, P2RY12, P3H1, P4HA2, P4HB, PADI3, PAFAH1B1, PAH, PAK1, PALB2, PAM16, PANK2, PANX1, PARD3, PARK7, PARN, PATL2, PAX2, PAX3, PAX6, PAX8, PAX9, PBX1, PC, PCARE, PCBD1, PCCA, PCCB, PCDH1, PCDH15, PCDH19, PCNT, PCSK1, PCSK9, PCYT1A, PDE10A, PDE2A, PDE3A, PDE4D, PDE6A, PDE6B, PDE6C, PDGFB, PDGFRA, PDGFRB, PDHA1, PDHB, PDHX, PDSS2, PDX1, PDZD7, PER2, PER3, PEX1, PEX10, PEX13, PEX16, PEX19, PEX2, PEX26, PEX5, PEX6, PEX7, PFKM, PFN1, PGAP1, PGAP2, PGAP3, PGK1, PGM1, PGM3, PHACTR1, PHEX, PHF3, PHF6, PHF8, PHGDH, PHIP, PHKA2, PHKB, PHKG2, PHOX2B, PHYH, PIEZO1, PIEZO2, PIGA, PIGB, PIGC, PIGG, PIGH, PIGM, PIGN, PIGO, PIGQ, PIGS, PIGT, PIGV, PIGW, PIGY, PIK3C2G, PIK3CA, PIK3CD, PIK3R1, PIK3R2, PIKFYVE, PINK1, PITX1, PITX2, PKD1, PKD2, PKHD1, PKP2, PLA2G4A, PLA2G6, PLAA, PLCB4, PLCD1, PLCE1, PLD1, PLEKHA5, PLEKHA7, PLEKHG5, PLG, PLOD1, PLOD2, PLOD3, PLP1, PLPBP, PLXNA1, PMM2, PMP2, PMP22, PMPCB, PMS2, PNKP, PNP, PNPLA1, PNPLA2, PNPLA6, PNPO, PNPT1, POC1A, POGZ, POLA1, POLD1, POLG, POLH, POLK, POLR1C, POLR2A, POLR2E, POLR3A, POLR3B, POMGNT1, POMGNT2, POMT1, POMT2, POPDC1, POR, PORCN, POT1, POU1F1, POU3F3, POU3F4, POU4F3, PPA2, PPARG, PPOX, PPP1CB, PPP1R21, PPP2CA, PPP2R3C, PPP3CA, PPT1, PQBP1, PRDM16, PRDM5, PRDM6, PRDM8, PREPL, PRF1, PRICKLE1, PRIM1, PRKACB, PRKAG2, PRKAR1A, PRKCD, PRKCG, PRKCSH, PRKN, PRLR, PRMT7, PRNP, PROC, PROKR2, PROM1, PROP1, PROS1, PRPF3, PRPF31, PRPF8, PRPH2, PRPS1, PRRT2, PRRX1, PRSS1, PRSS56, PRUNE1, PRX, PSAP, PSEN1, PSEN2, PSENEN, PSMA3, PSMC3, PSPH, PTCD3, PTCH1, PTCHD1, PTDSS1, PTEN, PTGIS, PTH, PTH1R, PTHLH, PTPN11, PTPN23, PTPRQ, PTPRT, PTS, PUF60, PURA, PUS3, PXDN, PYCR1, PYCR2, PYGB, PYGL, PYGM, PYROXD1, QARS1, QDPR, QRSL1, RAB18, RAB27A, RAB33B, RAB39B, RAB3GAP1, RAC1, RAC3, RAD21, RAD50, RAD51C, RAD51D, RAD9B, RAF1, RAG1, RAG2, RAI1, RALGAPA1, RANBP2, RAPSN, RARB, RARS1, RARS2, RASA1, RASGRP2, RB1, RBBP8, RBCK1, RBM10, RBM20, RBM28, RBM48, RCBTB1, RDH12, RDX, RECQL, RECQL4, REEP1, REEP6, RELA, RELN, RELT, REN, RERE, RET, RETREG1, RFT1, RFX5, RFX6, RFXANK, RGS9, RHAG, RHD, RHEB, RHO, RHOA, RHOBTB2, RICTOR, RIMS1, RIT1, RLBP1, RLIM, RNASEH2A, RNASEH2B, RNF113A, RNF13, RNF170, RNF213, RNF216, RNF31, ROBO3, ROGDI, ROR2, RORB, RP1, RP2, RPE65, RPGR, RPGRIP1, RPGRIP1L, RPL11, RPL13, RPL15, RPL18, RPL5, RPS10, RPS19, RPS24, RPS26, RPS28, RPS29, RPS6KA3, RRM2B, RS1, RSPH3, RSPO4, RTEL1, RTN2, RTTN, RUNX1, RYR1, RYR2, S1PR2, SACS, SAG, SALL4, SAMD9, SAMD9L, SAMHD1, SARS1, SARS2, SASH1, SASS6, SATB2, SBDS, SBF1, SBF2, SCAPER, SCARB2, SCARF2, SCN11A, SCN1A, SCN2A, SCN3A, SCN4A, SCN5A, SCN8A, SCN9A, SCNN1A, SCNN1B, SCO2, SCUBE3, SCYL1, SDCCAG8, SDHA, SDHB, SDHC, SDHD, SDR9C7, SEC23A, SEC23B, SEC24D, SEC61A1, SEC63, SELENON, SEPSECS, SERAC1, SERPINA1, SERPINA3, SERPINB8, SERPINC1, SERPINE1, SERPING1, SERPINH1, SERPINI1, SETBP1, SETD1A, SETD1B, SETD2, SETD5, SETX, SF3B1, SF3B2, SF3B4, SFTPA2, SFTPC, SGCA, SGCB, SGCD, SGCE, SGCG, SGSH, SH2B1, SH2D1A, SH3TC2, SHANK3, SHH, SHMT2, SHOC2, SHOX, SI, SIL1, SIM1, SIX1, SIX3, SIX6, SKI, SKIC2, SLC12A1, SLC12A2, SLC12A3, SLC12A5, SLC12A6, SLC13A5, SLC14A1, SLC16A1, SLC16A2, SLC17A5, SLC19A1, SLC19A3, SLC1A2, SLC1A4, SLC22A5, SLC24A5, SLC25A11, SLC25A12, SLC25A15, SLC25A20, SLC25A21, SLC25A3, SLC25A4, SLC25A42, SLC25A46, SLC26A2, SLC26A3, SLC26A4, SLC27A4, SLC29A3, SLC2A1, SLC2A10, SLC2A2, SLC30A10, SLC30A2, SLC32A1, SLC34A1, SLC34A3, SLC35A2, SLC35A3, SLC35D1, SLC37A4, SLC39A4, SLC39A5, SLC3A1, SLC40A1, SLC44A4, SLC45A2, SLC4A1, SLC4A11, SLC52A2, SLC52A3, SLC5A1, SLC5A5, SLC5A7, SLC6A1, SLC6A3, SLC6A5, SLC6A8, SLC7A6OS, SLC7A7, SLC7A8, SLC7A9, SLFN11, SLURP1, SLX4, SMAD3, SMAD4, SMAD9, SMARCA2, SMARCA4, SMARCAD1, SMARCAL1, SMARCB1, SMARCC2, SMARCD1, SMARCE1, SMC1A, SMC3, SMCHD1, SMG9, SMN1, SMO, SMOC1, SMPD1, SMPD4, SMS, SNAP29, SNRNP200, SNRPA, SNRPE, SOCS1, SOD1, SOS1, SOS2, SOX10, SOX11, SOX2, SOX5, SOX6, SOX9, SPAST, SPECC1L, SPEF2, SPG11, SPG21, SPG7, SPINK1, SPINK5, SPINT2, SPOP, SPR, SPRED1, SPRTN, SPTA1, SPTAN1, SPTB, SPTBN2, SQSTM1, SRD5A2, SREBF1, SRP54, SRY, ST3GAL5, STAG1, STAG2, STAMBP, STAP1, STAR, STAT1, STAT3, STAT5B, STIL, STIM1, STING1, STK11, STRA6, STRC, STS, STT3A, STUB1, STX1B, STXBP1, SUCLG1, SUFU, SUMF1, SURF1, SUZ12, SYNE1, SYNGAP1, SYNJ1, SYT1, SYT14, SZT2, TAC3, TACO1, TACR3, TACSTD2, TAF1, TAF2, TAF6, TALDO1, TANGO2, TARDBP, TARS1, TARS2, TAT, TBC1D24, TBCD, TBCK, TBK1, TBL1XR1, TBR1, TBX1, TBX18, TBX22, TBX3, TBX4, TBX5, TBXA2R, TBXAS1, TCAP, TCF4, TCIRG1, TCN2, TCOF1, TCTN1, TCTN2, TDP1, TEAD1, TECRL, TECTA, TEK, TENT5A, TERT, TEX11, TF, TFAP2A, TFE3, TG, TGDS, TGFB1, TGFB2, TGFB3, TGFBI, TGFBR1, TGFBR2, TGIF1, TGM1, TGM5, TGM6, TH, THAP1, THG1L, THOC2, THPO, THRA, THRB, TIMM8A, TIMMDC1, TIMP3, TINF2, TJP2, TK2, TLK2, TLL1, TMC1, TMC6, TMEM107, TMEM126A, TMEM127, TMEM138, TMEM216, TMEM231, TMEM237, TMEM67, TMEM70, TMEM87B, TMEM92, TMIE, TMLHE, TMPRSS3, TNC, TNFAIP3, TNFRSF11A, TNFRSF11B, TNFRSF1A, TNNC1, TNNI3, TNNI3K, TNNT1, TNNT2, TNRC6B, TOE1, TOGARAM1, TONSL, TOP3A, TP53, TP63, TPD52, TPI1, TPK1, TPM1, TPM2, TPM3, TPO, TPP1, TPRKB, TRAF7, TRAPPC11, TRAPPC2, TRAPPC4, TRAPPC9, TRDN, TREM2, TREX1, TRHR, TRIM14, TRIM37, TRIO, TRIOBP, TRIP11, TRIP12, TRIP13, TRMT1, TRMT5, TRMU, TRNT1, TRPC6, TRPM1, TRPM4, TRPM6, TRPS1, TRPV4, TRPV6, TRRAP, TSC1, TSC2, TSEN15, TSEN2, TSEN54, TSHR, TSPAN1, TSPAN12, TSR2, TTC19, TTC21A, TTC21B, TTC7A, TTC8, TTLL5, TTN, TTPA, TTR, TUBA1A, TUBB, TUBB2A, TUBB2B, TUBB3, TUBB4A, TUBB6, TUBB8, TUBG1, TUBGCP2, TUBGCP6, TUFM, TULP1, TUSC3, TWIST1, TWNK, TXNL4A, TYK2, TYMP, TYR, TYRP1, U2AF1, UBA1, UBA5, UBE2A, UBE3A, UBE3B, UBIAD1, UBQLN2, UBR1, UBR4, UBR7, UCHL1, UFSP2, UGDH, UGP2, ULK2, UMOD, UNC13D, UNC45B, UNC80, UNG, UPB1, UPF1, UROC1, UROD, UROS, USB1, USH1C, USH1G, USH2A, USP27X, USP45, USP53, USP8, USP9X, UTP14C, VAC14, VAMP2, VARS1, VARS2, VCL, VCP, VHL, VIM, VIPAS39, VKORC1, VLDLR, VMA21, VMA22, VPS13B, VPS33B, VPS35, VPS4A, VPS53, VRK1, VRK2, VWA8, VWF, WARS1, WARS2, WAS, WASHC4, WASHC5, WDFY3, WDPCP, WDR19, WDR26, WDR35, WDR36, WDR45, WDR62, WDR73, WDR93, WFS1, WNK4, WNT1, WNT10A, WNT3, WNT4, WNT5A, WRN, WT1, WWOX, XIAP, XK, XPA, XPC, XPR1, XRCC2, XRCC4, YARS2, YY1, ZBTB16, ZBTB18, ZBTB20, ZC4H2, ZDHHC15, ZDHHC9, ZEB2, ZFP30, ZFPM2, ZFYVE26, ZIC1, ZIC3, ZMIZ1, ZMPSTE24, ZMYND10, ZNF335, ZNF408, ZNF644, ZP2, ZSWIM6
